Paper: PMC10854558
Gene lists read by software from the paper's tables and supplementary files (Rummagene). Names were converted to human gene symbols, whatever the organism studied; row order is not kept.

Column: animals-14-00462.nxml-Table_2-Antigen
Genes (7): ACTA2 ESR2 FGF10 AR GPER1 SOX9 ESR1
